Paper: PMC12592280 (part 2 of 2)
Gene lists read by software from the paper's tables and supplementary files (Rummagene). Names were converted to human gene symbols, whatever the organism studied; row order is not kept.

Column: 11033_2025_11219_MOESM2_ESM.xlsx-IL1B_vs_PF_IL1B_All_Diff-genes
Genes (732): AARD, ABHD1, ABHD16B, ABLIM1, ABLIM3, ACKR5, ACOXL, ACSBG1, ACTA2, ACTL10, ACTL7A, ACTL7B, ACTN2, ACYP1, ADAMTS14, ADAMTS15, ADAMTS16, ADAMTS4, ADAMTS5, ADAMTSL2, ADAP1, ADD2, ADGRL2, ADGRL3, ADIRF, ADORA2A, AGTRAP, ALDH1A3, ALDH1L1, ALKBH6, ALX3, AMPD3, AMZ1, ANK2, ANK3, ANKMY1, ANKRD2, ANKRD33B, ANKRD34A, ANKRD53, ANKRD61, ANOS1, APBB2, APC2, APCDD1L, AQP3, ARHGEF28, ARHGEF33, ARHGEF38, ARID5A, ARL4A, ARMCX4, ARSF, ARSG, ARSJ, ASCL4, ASNS, ASPN, ASS1, ATF3, ATOH8, ATP2A3, ATP6V1C2, B3GAT2, B4GALNT4, BAIAP2L2, BCAM, BCAT1, BCHE, BCO2, BEST4, BIRC3, BMP2, BMP6, BMPER, BOC, BTK, C1QL3, C1QTNF3, C5AR1, C5AR2, CA14, CABP1, CABP7, CADPS2, CALB2, CALCA, CALCRL, CALHM3, CALHM5, CASZ1, CATSPERH, CBLN2, CCDC141, CCDC152, CCDC172, CCDC183, CCDC38, CCDC39, CCDC63, CCDC68, CCDC73, CCDC85B, CCDC85C, CCL20, CCL5, CCN4, CCR10, CCR7, CD247, CD40, CD83, CDC42EP3, CDH13, CDKL1, CDKN1C, CDKN2C, CENPM, CEP250, CERKL, CFAP100, CFAP126, CFAP157, CFAP43, CFAP44, CFAP92, CHAC1, CHD7, CHRM4, CHRNB3, CHST15, CIDEB, CIMAP2, CLCA2, CLCN3, CLDN2, CLEC20A, CLEC2L, CLIC2, CLVS1, CMKLR1, CMKLR2, CNGB3, CNN1, CNTD1, COL18A1, COL23A1, COL24A1, COL9A2, CORIN, CP, CPNE8, CPZ, CRABP1, CRB2, CREB3L1, CRISPLD1, CRNN, CSF3, CSRP1, CST6, CSTA, CTNNA2, CTSC, CTSH, CUX2, CXCL1, CXCL2, CXCL8, CYB5B, CYGB, CYP1A1, CYP1B1, CYP2S1, CYTIP, DAW1, DDAH1, DDIAS, DDIT4L, DEPDC4, DGLUCY, DHRS3, DIPK1B, DKK1, DKK4, DLX3, DLX5, DNAH11, DNAH17, DNASE1, DND1, DNMT3L, DOC2A, DOCK3, DOCK8, DPYSL3, DUSP16, DYNLT2, ECHDC1, ECHDC3, ECM2, ECSCR, ECT2, EDN3, EFCAB3, EGFL7, EGR2, EHD2, ELFN2, ELMOD1, EML5, ENHO, ENO3, ENPP2, ENTREP2, EPB42, EPGN, EPHB2, EPHB3, EPHX1, EPS8L3, EPX, EPYC, ERMP1, ESR1, ETS2, EVPL, EXOC6, FABP6, FAM13C, FAM151A, FAM169A, FAM178B, FAM216A, FAM43A, FAR2, FBLN1, FBLN5, FBXL16, FBXO17, FER1L6, FEZ1, FGD4, FGD5, FGF12, FGF19, FGF22, FHDC1, FIBIN, FIGNL2, FLACC1, FMN1, FMNL1, FMO2, FNDC1, FOXN1, FRRS1L, FRY, FSCN1, FTH1, FZD8, G0S2, GAL3ST4, GALNT10, GALNT5, GAS2L3, GAS7, GASK1A, GDPD4, GFRA2, GGT5, GIMD1, GJA9, GJB7, GLP2R, GLTPD2, GLUL, GMDS, GNAT2, GNMT, GPAM, GPC4, GPR135, GPR141, GPR146, GPR151, GPR17, GPR18, GPR37, GPR62, GPR84, GPR85, GPRC5B, GPRIN3, GPX3, GRAMD1B, GREB1, GRHL3, GRIK3, GRIN3B, GSN, GSTK1, HAPLN2, HCFC1R1, HEATR4, HHLA2, HIGD1B, HOXD11, HPN, HRH1, HSBP1L1, HSD11B1, HSD17B3, HSPB2, HSPB9, HTR1B, HTR1D, HTR6, HYPK, ICAM3, ICOSLG, IGFBP2, IGSF6, IL13RA2, IL16, IL1A, IL1B, IL7, IMPG1, IRGC, ISLR2, ISM1, ITGA11, ITGA6, ITGA7, ITGB3, ITGB4, ITGB8, KAZN, KBTBD12, KCNA1, KCNAB1, KCNE4, KCNG4, KCNJ14, KCNK2, KCNK9, KCNN1, KCNN4, KCNQ5, KCTD19, KIAA0040, KIAA0408, KIF13A, KIF18A, KIF26B, KLF15, KLHL29, KLHL32, KNDC1, KNG1, KRT13, KRT40, LAD1, LAMA4, LAPTM4B, LAYN, LENG9, LGR5, LINGO2, LMOD1, LOXL4, LPCAT4, LRFN1, LRP2BP, LRRC34, LRRC7, LRRTM3, LUZP4, LYL1, LYN, LYSET, M1AP, MAP2K6, MAP3K15, MARCHF1, MARK1, MBNL3, MC1R, MCMDC2, MED12L, MEFV, MEGF11, MEIOC, MELTF, MEST, MFAP5, MGLL, MGP, MMP24, MMP9, MN1, MOG, MRGPRF, MSR1, MSX2, MTARC1, MTCL3, MUC19, MXRA5, MXRA7, MYBL1, MYBPH, MYBPHL, MYH11, MYH3, MYL9, MYLK, MYO1H, MYOM2, NAGS, NANOS3, NAPEPLD, NCALD, NCKAP5, NCMAP, NEDD4L, NEFL, NFAM1, NFKB2, NHERF4, NIBAN3, NINJ1, NIPAL4, NLRP3, NOTCH3, NPR3, NPY, NR2E3, NRG1, NRG4, NT5E, NTRK2, NUDT6, NUF2, NUTM1, NYNRIN, OGN, OLFM2, OLR1, OMD, OPN1SW, OSBPL10, OTULINL, P2RX6, P2RX7, P2RY14, PAMR1, PANX3, PAQR6, PAQR8, PAWR, PCNX2, PCP4L1, PCSK5, PCSK6, PDE5A, PDGFD, PDLIM4, PELI2, PFKFB3, PGBD5, PHF19, PHGDH, PITX3, PKD1L3, PKD2L1, PKMYT1, PLA2G3, PLA2G5, PLD6, PLEKHS1, PLET1, PLPP4, PLPPR4, PLXNA4, PLXND1, PMCH, PMEL, PMP22, PNKD, PNMA2, PODXL, POLR2K, POSTN, PP2D1, PPFIA4, PPL, PPP1R13L, PPP1R3C, PPP2R2C, PRAG1, PRCD, PRDM1, PRELP, PRKAG3, PRLH, PROX2, PRR7, PRRG4, PRRT3, PRRX2, PRUNE2, PSAT1, PTCHD1, PTGDR2, PTGDS, PTGER1, PTGIR, PTGIS, PTK6, PUDP, QPCT, QRFP, RAB11FIP4, RAB13, RAB27B, RAB39A, RAPGEF4, RAPGEF5, RARRES2, RASGEF1B, RASGRP1, RASSF10, RBM47, RGS16, RHBDL2, RHPN2, RMI2, RND1, RNF144B, RNF175, RNF212B, RNF43, ROR1, RORB, RPL22L1, RPL23A, RPL38, RPRML, RPS6KA5, RRAD, RTN1, RUMY1, RXFP4, S100A10, S100A12, S100A3, S100A6, S100A8, S1PR3, SALL2, SAT1, SBK3, SBSN, SCD, SCG3, SCML2, SCN1B, SCN9A, SCTR, SCUBE1, SCUBE3, SCX, SDC4, SELE, SERINC4, SFRP2, SFXN1, SGPP2, SH2D2A, SH2D7, SH3BGRL2, SH3RF3, SHCBP1L, SHF, SHOX2, SIM2, SLA2, SLAMF9, SLC16A6, SLC16A9, SLC18B1, SLC1A2, SLC1A4, SLC20A2, SLC23A1, SLC26A1, SLC29A1, SLC29A2, SLC2A12, SLC2A6, SLC31A2, SLC44A3, SLC44A4, SLC4A5, SLC51A, SLC51B, SLC7A10, SLC9A5, SLC9A7, SLIT2, SMARCA1, SMIM3, SMOC2, SMTNL1, SNAP25, SNCAIP, SOD2, SOX5, SOX9, SPATA6L, SPTB, SPTBN4, ST6GAL2, STC2, STK32A, STK33, STOM, STS, STX11, STX19, STXBP6, SUCNR1, SUSD5, SVIL, SVOPL, SYCE2, SYCP3, SYN1, SYNC, SYNM, SYNPO, SYNPO2, SYP, SYT3, TACR2, TAGLN, TAGLN3, TAMALIN, TBC1D9, TCIM, TDO2, TEDDM1, TENT5B, TESC, TFAP2A, TGFA, THBD, THBS4, THRB, TINAGL1, TIPARP, TIPE1, TM4SF19, TM6SF1, TMED6, TMEM108, TMEM116, TMEM200B, TMEM238, TMEM255A, TMEM268, TMEM45B, TMEM79, TMEM81, TMEM92, TMEM98, TMOD1, TMPRSS9, TNFAIP3, TNFAIP6, TNFRSF11B, TNFRSF17, TNFRSF8, TNFSF11, TNFSF4, TNK1, TNN, TNNI1, TNR, TNS1, TOM1L1, TOX, TP53I3, TRAF5, TRANK1, TREH, TRIM59, TSPAN2, TSPAN7, TSSK3, TUBB1, TULP1, TVP23A, TXNRD1, UBASH3B, UBE2QL1, UMAD1, UNC5A, UPB1, UPK3B, VAT1L, VGLL3, VIM, VOPP1, VTCN1, VWA3B, VWA5B2, WDR38, WFDC1, WNT11, WNT5A, WNT6, WWC1, XKR5, ZC3H12D, ZDBF2, ZDHHC19, ZNF469, ZNF697, ZNF792

Column: 11033_2025_11219_MOESM2_ESM.xlsx-IL1B_VS_Control_All_Diff-genes
Genes (1983): A2ML1, AADAT, AARD, ABCA1, ABCA13, ABCA4, ABCB1, ABCB11, ABCC4, ABCC5, ABHD3, ABI3BP, ABLIM1, ABLIM3, ABTB2, ABTB3, ACAA2, ACAN, ACAT2, ACE, ACHE, ACKR2, ACKR4, ACO1, ACOD1, ACOXL, ACSM3, ACSS3, ACTA1, ACTA2, ACTL7B, ACTN2, ACVRL1, ADAM15, ADAM19, ADAM8, ADAMTS1, ADAMTS14, ADAMTS15, ADAMTS16, ADAMTS19, ADAMTS2, ADAMTS4, ADAMTS5, ADAMTS6, ADAMTSL1, ADAMTSL2, ADAMTSL4, ADAMTSL5, ADAP1, ADCY2, ADCY5, ADCY7, ADD2, ADGRA2, ADGRB1, ADGRG6, ADGRL2, ADGRL3, ADIPOR1, ADIRF, ADM2, ADORA2A, ADORA2B, ADRA1B, ADRA2A, ADRB2, ADRB3, ADSS1, AEBP1, AFAP1L2, AGR2, AGTR1, AGTRAP, AHNAK, AHNAK2, AIFM2, AIG1, AKAIN1, AKNA, ALAS1, ALB, ALDH1L1, ALDH1L2, ALDH9A1, ALS2CL, ALX3, ALX4, AMIGO2, AMN, AMOT, AMPD3, AMPH, AMZ1, ANGPT1, ANGPTL5, ANK3, ANKDD1B, ANKH, ANKMY1, ANKRD22, ANKRD33, ANKRD33B, ANKRD34A, ANKRD34B, ANKRD37, ANKRD53, ANKRD55, ANKRD63, ANO1, ANO3, ANO7, ANOS1, ANTXR1, ANTXR2, ANXA3, AOAH, AP1S2, APBB2, APC2, APCDD1L, APLP1, APOA5, APOD, APP, APPL2, AQP1, AQP3, AQP5, AQP7, ARAP2, ARAP3, ARHGAP20, ARHGAP22, ARHGAP33, ARHGAP42, ARHGAP6, ARHGEF10, ARHGEF28, ARHGEF37, ARL11, ARL14, ARL4A, ARL4D, ARL5C, ARMCX2, ARRB1, ARRDC4, ARSF, ARSJ, ARSL, ARVCF, ASCL4, ASNS, ASPM, ASPN, ASTN2, ATF3, ATG4A, ATL1, ATOH7, ATOH8, ATP10A, ATP11A, ATP1A2, ATP2A3, ATP6V0B, ATP6V0D2, ATP6V1A, ATP7A, AUNIP, AUTS2, AXL, AZU1, B3GALT4, B3GAT2, B4GALNT4, B4GALT3, BAALC, BACH2, BAIAP2, BAIAP2L2, BAMBI, BANK1, BARD1, BASP1, BCAT1, BCHE, BCL2, BCL7A, BCO2, BCR, BEAN1, BEND6, BEX4, BFSP1, BHLHA15, BIRC2, BIRC3, BLK, BLNK, BLVRB, BMF, BMP2, BMP8B, BMPER, BNIP3, BOC, BOK, BRIP1, BRSK1, C1QTNF3, C1RL, C2CD2L, C5AR1, C7, CA12, CA3, CA4, CA9, CABLES1, CABP1, CACNA1C, CACNA1H, CACNA2D2, CACNA2D3, CACNG4, CADPS2, CALB2, CALHM2, CALHM3, CALHM5, CAMK2D, CAMK4, CAMKK1, CAND2, CAP2, CAPN11, CAPN5, CAPN9, CAPSL, CARD10, CARMIL1, CARNS1, CARS1, CASP1, CASP14, CASQ1, CASZ1, CATSPERD, CAVIN1, CAVIN3, CBFA2T3, CBX2, CCBE1, CCDC141, CCDC148, CCDC149, CCDC158, CCDC170, CCDC172, CCDC181, CCDC190, CCDC3, CCDC33, CCDC39, CCDC81, CCDC87, CCDC88A, CCDC92, CCL1, CCL2, CCL20, CCL5, CCN1, CCN2, CCN4, CCN5, CCN6, CCND2, CCSAP, CD109, CD160, CD164L2, CD207, CD248, CD34, CD40, CD52, CD55, CD68, CD74, CD83, CD86, CD9, CDC42BPA, CDC42EP2, CDC42EP3, CDCA7, CDCA7L, CDCP1, CDH1, CDH13, CDH17, CDH6, CDK14, CDK5R1, CDKL1, CDKL2, CDKN1A, CDKN2B, CDO1, CDON, CDRT4, CEBPB, CELSR2, CEMIP, CEMIP2, CENPF, CENPK, CEP128, CEP55, CEP85L, CFAP119, CFAP161, CFAP44, CFAP57, CFD, CFI, CGNL1, CGREF1, CHAC1, CHCHD6, CHDH, CHEK2, CHML, CHMP4C, CHRD, CHRDL1, CHRDL2, CHRNB3, CHST2, CHST3, CIDEA, CILP2, CISH, CKB, CLCN3, CLCN4, CLDN11, CLDN2, CLDN23, CLDN6, CLEC19A, CLEC2L, CLEC4F, CLGN, CLIC2, CLIC4, CLIC6, CLIP4, CMKLR1, CMKLR2, CMTM8, CNGB1, CNKSR3, CNN1, CNNM1, CNNM2, CNTN1, COBL, COL11A1, COL12A1, COL13A1, COL15A1, COL18A1, COL1A1, COL1A2, COL23A1, COL26A1, COL28A1, COL4A1, COL4A2, COL4A5, COL5A1, COL6A2, COL6A3, COL8A1, COL9A2, COLEC12, COLGALT2, COMP, COPZ2, CORO1A, COX4I2, COXFA4L2, CP, CPA6, CPEB1, CPEB3, CPED1, CPNE8, CPQ, CPVL, CPZ, CRABP1, CREB3L1, CREB3L4, CREG1, CRIP1, CRIP2, CRIP3, CRIPTO, CRISPLD1, CRLF1, CRLF2, CROCC2, CRY2, CRYAB, CRYGN, CSAD, CSDC2, CSF2, CSF3, CSGALNACT1, CSN3, CSPG4, CSPG5, CSRP1, CST3, CST6, CSTA, CTH, CTNNA2, CTSC, CTSD, CTSL, CTSS, CTSW, CWH43, CXCL1, CXCL12, CXCL2, CXCL6, CXCL8, CXCR4, CXXC5, CYB561, CYB5A, CYBA, CYP1A1, CYP26A1, CYS1, CYTH3, CYTIP, CYYR1, DAB2, DACT1, DACT3, DAPP1, DBNDD1, DCLK1, DCLK3, DDAH1, DDIT4, DDIT4L, DDX43, DENND2C, DEPDC4, DEPDC7, DEPTOR, DES, DGKI, DHH, DHRS3, DHRS7, DHTKD1, DHX58, DIAPH3, DIO3, DIPK1B, DIRAS1, DISP3, DIXDC1, DKK1, DKK2, DKK4, DLC1, DLK1, DLL1, DLX5, DLX6, DMD, DNAH10, DNAH3, DNAJC5B, DNM1, DNMT3L, DOCK3, DOCK8, DPF1, DPYD, DPYSL3, DRAM1, DRAXIN, DRP2, DSCC1, DSG2, DTNB, DTX2, DUSP22, DYNC1I1, DYNLT5, DYRK3, DYSF, E2F7, EAF2, EBF2, EBP, ECHDC1, ECHDC3, ECI2, ECM1, ECM2, ECSCR, ECT2, EDIL3, EDN1, EDN3, EDNRA, EDNRB, EEF2K, EEPD1, EFCC1, EFEMP2, EFNA2, EFNA3, EGFL6, EGR2, EGR3, EHD2, EHF, EID3, EIF4E3, EIF4EBP1, ELAPOR2, ELF5, ELFN1, ELFN2, ELL2, ELN, EMID1, EMILIN2, EMILIN3, EMP1, ENDOU, ENHO, ENO3, ENOX1, ENPP1, ENPP2, ENPP5, ENPP7, ENTPD3, EPAS1, EPHA8, EPHB2, EPHB3, EPHX1, EPN2, EPOR, EPPK1, EPS8, EPYC, ERCC6L, EREG, ERG, ERMP1, ERO1A, ERRFI1, ESR1, ESYT3, ETFDH, ETHE1, ETV1, ETV4, EVPL, EXOC6, EXT1, EXTL2, EYA1, EZR, F12, F2R, F5, FADS1, FADS2, FAM107A, FAM124A, FAM13C, FAM162A, FAM167A, FAM184A, FAM184B, FAM20A, FAM20C, FAM217A, FAM234B, FAM241B, FAM3C, FAM78B, FAM81A, FANCB, FANCI, FAR2, FBLN1, FBLN2, FBLN5, FBLN7, FBP2, FBXL16, FBXL2, FBXO17, FBXO2, FBXO47, FCER1A, FCER1G, FCER2, FDCSP, FDPS, FEM1C, FER1L6, FEZ1, FGD4, FGD6, FGF10, FGF12, FGF13, FGF19, FGF21, FGF22, FGF5, FGF9, FGFR2, FGFR4, FHAD1, FHDC1, FHIP1A, FIBIN, FIGNL2, FKBP1B, FLNC, FLRT2, FLRT3, FMN2, FMNL1, FMNL2, FMO3, FN1, FNDC1, FOLR2, FOLR3, FOSB, FOXC1, FOXC2, FOXN4, FOXP1, FOXP4, FOXS1, FRMPD3, FRRS1L, FRY, FSCN1, FSD1, FSD1L, FST, FTH1, FTL, FUT1, FUT7, FXYD1, FXYD6, FZD7, G0S2, GABRA3, GADL1, GALNT10, GALNT15, GALNT16, GALNT18, GAREM1, GARIN5B, GARNL3, GAS1, GAS2, GAS2L3, GAS6, GAS7, GASK1A, GATA6, GCA, GCH1, GCNT4, GCNT7, GDA, GDF5, GDF6, GDPD5, GEM, GEN1, GFI1B, GFRA1, GFRA2, GGACT, GGT5, GHR, GIPC2, GJB2, GJB3, GK, GLCCI1, GLDC, GLDN, GLI1, GLI2, GLI3, GLIPR1, GLIS1, GLIS2, GLP2R, GLUL, GMDS, GMFG, GNB5, GOLGA7B, GP1BB, GPAM, GPC1, GPC3, GPC4, GPNMB, GPR146, GPR153, GPR18, GPR26, GPR37, GPR39, GPR84, GPR85, GPR88, GPRC5B, GPRC5D, GPRIN3, GPSM3, GPT2, GPX3, GRAMD1A, GRAMD1B, GRAMD4, GREB1, GREM1, GRIK3, GRIK4, GRIK5, GRIN3B, GRIP1, GRP, GSAP, GSN, GSR, GSTK1, GUCY1A1, GUCY1B1, GUCY2D, GXYLT2, GYG2, HAL, HAPLN3, HCAR2, HCLS1, HCN2, HDAC11, HDAC9, HECW2, HEMGN, HES4, HEY2, HGF, HHEX, HHIP, HHIPL2, HIP1R, HIPK2, HIVEP3, HMGB3, HMGN3, HMOX1, HOPX, HORMAD2, HOXD4, HPN, HPSE2, HR, HRH2, HS3ST1, HSBP1L1, HSD11B1, HSD17B3, HSPB2, HSPB7, HSPB8, HSPG2, HTR1B, HTR1D, HTR6, HTR7, HUNK, HVCN1, ICA1, ICAM1, ICOSLG, IDH1, IER3, IFI6, IFITM5, IFNAR2, IFNGR2, IGDCC3, IGDCC4, IGFBP2, IGFBP4, IGFBP5, IKBKE, IL10, IL11, IL12A, IL13RA2, IL16, IL17RB, IL17RE, IL18, IL1A, IL1B, IL1R2, IL21R, IL22RA1, IL23A, IL37, IL4R, IL6, IL7, ILDR2, IMPA2, INHBE, INKA1, INPP1, INSC, IQCN, IQGAP2, IRAG1, IRAK2, IRAK3, IRF6, IRX3, ISLR, ISLR2, ITGA11, ITGA6, ITGA7, ITGA9, ITGB6, ITGB7, ITGB8, ITGBL1, ITPK1, ITPKB, IZUMO1, JADE3, JAG1, JAKMIP3, JCAD, JDP2, JPH2, JPH3, JUP, KANK1, KAT2B, KATNAL2, KBTBD12, KBTBD8, KCNA1, KCNA2, KCNC4, KCND2, KCNE4, KCNF1, KCNG1, KCNG2, KCNH2, KCNJ12, KCNK2, KCNK5, KCNK9, KCNMB1, KCNN1, KCNN4, KCTD1, KCTD16, KDM5B, KERA, KIAA0040, KIAA0408, KIAA1549, KIAA1755, KIF11, KIF18A, KIF1A, KIF20B, KIF26A, KIF26B, KIF6, KISS1R, KITLG, KLC3, KLF10, KLF15, KLF2, KLF5, KLF8, KLHL29, KLHL32, KLK10, KLK5, KMO, KNG1, KNL1, KNSTRN, KREMEN1, KRT12, KRT13, KRT14, KRT15, KRT16, KRT19, KRT27, KRT36, KRT6B, KRT6C, KYAT1, L1CAM, LAD1, LAMA3, LAMC3, LAPTM4B, LARP6, LAYN, LCN2, LCTL, LDHD, LDLR, LENG9, LFNG, LGALS12, LGALS3, LGALSL, LGI2, LGI3, LGR4, LHFPL6, LHX6, LIF, LIM2, LIMD2, LIMS2, LINGO1, LIPE, LIPG, LITAF, LMAN1L, LMCD1, LMNA, LMO2, LMO7, LMOD1, LMOD3, LMTK1, LNX1, LOX, LOXL1, LOXL2, LOXL4, LPCAT2, LPCAT4, LPO, LPXN, LRATD2, LRFN1, LRFN4, LRG1, LRIG1, LRP12, LRP1B, LRP2BP, LRRC15, LRRC17, LRRC2, LRRC20, LRRC31, LRRC49, LRRC4B, LRRC8C, LRRTM3, LTBP2, LTBP4, LURAP1L, LY96, LYL1, LYNX1, LYPD3, LZTS1, M1AP, MACC1, MAFA, MAFG, MALL, MALT1, MAMLD1, MAP1B, MAP2K6, MAP3K20, MAP3K8, MAPRE2, MARK1, MARVELD2, MAST1, MATCAP2, MATN2, MATN3, MATN4, MB21D2, MBNL3, MBOAT2, MBOAT7, MCAM, MCM4, MCTP1, MCUB, MED12L, MEFV, MEGF6, MFAP4, MFAP5, MFGE8, MFHAS1, MFSD12, MFSD2A, MFSD6, MGLL, MGP, MILR1, MIPOL1, MIS18BP1, MITF, MKNK2, MKX, MLLT11, MLPH, MMD, MME, MMP12, MMP13, MMP15, MMP17, MMP2, MMP23B, MMP24, MMP28, MMP3, MMP8, MMP9, MMRN2, MN1, MNS1, MOB3B, MOCOS, MOGAT2, MOXD1, MPP7, MPPED1, MPRIP, MPZL2, MRGPRF, MS4A7, MSC, MSMP, MSR1, MST1R, MSX2, MTCL3, MTHFD1L, MTHFD2, MTHFD2L, MTMR11, MTMR7, MTSS2, MUC1, MUC16, MUC19, MUSTN1, MXD1, MXI1, MXRA5, MXRA7, MXRA8, MYBL1, MYBPC2, MYBPH, MYCN, MYH10, MYH3, MYL9, MYLK2, MYO1D, MYO5B, MYO7A, MYOM2, MYOZ3, NAAA, NAB1, NABP1, NACAD, NALCN, NAMPT, NANOS3, NAP1L2, NAV2, NCAM1, NCAM2, NCAPG2, NDE1, NDRG1, NEBL, NEDD4, NEFH, NELL2, NEO1, NES, NET1, NEU1, NEURL1, NEURL1B, NEURL3, NEXN, NFAM1, NFATC1, NFATC2, NFIX, NFKB1, NFKB2, NFKBIA, NFKBID, NFKBIZ, NGEF, NGF, NHS, NHSL3, NIBAN1, NIM1K, NINJ1, NIPA1, NIPAL1, NIPAL2, NIPAL4, NIPSNAP1, NLGN1, NLGN4X, NLRC4, NLRP10, NLRP3, NOD2, NOS2, NOSTRIN, NOTCH3, NOTCH4, NOX4, NPAS3, NPB, NPDC1, NPEPL1, NPFFR2, NPL, NPTX1, NPTX2, NPTXR, NPY, NQO1, NR2F1, NR3C1, NRBP2, NRCAM, NREP, NRG1, NRIP2, NRIP3, NRXN2, NT5C2, NT5E, NT5M, NTM, NTN3, NTRK2, NUF2, NUP210L, NXPH3, NXPH4, NYAP1, NYNRIN, OAF, OASL, OCIAD2, ODAD2, OGN, OLFM2, OLFML1, OLFML2B, OLR1, OMD, OPRK1, ORAI3, OSBPL10, OSBPL3, OSCAR, OSGIN1, OSGIN2, OSM, OTOA, OTULINL, OXCT1, OXTR, P2RX7, P2RY2, P3H2, P4HA1, P4HA3, P4HTM, PABPC4L, PADI2, PAK1, PAK3, PAK6, PALD1, PALM, PALM3, PALMD, PAMR1, PANK1, PANX1, PANX2, PAPLN, PAQR6, PAQR8, PARP3, PAWR, PCBP4, PCGF5, PCK2, PCNX2, PCOLCE, PCOLCE2, PCP4L1, PCSK5, PCSK6, PDE10A, PDE4B, PDE5A, PDE7A, PDGFB, PDGFC, PDK4, PDLIM1, PDLIM2, PDLIM3, PDLIM4, PDZD2, PDZK1, PDZRN3, PDZRN4, PEG10, PELI2, PENK, PERP, PFKFB3, PFKP, PGGHG, PGM1, PGM5, PHACTR2, PHETA1, PHEX, PHF19, PHGDH, PHLDB1, PI3, PIK3IP1, PIM2, PIMREG, PIR, PIRT, PITPNM3, PITRM1, PKDCC, PKMYT1, PKP1, PLA1A, PLA2G2A, PLA2G4A, PLAAT1, PLAC9, PLAT, PLB1, PLCB1, PLCD1, PLCE1, PLEKHA2, PLEKHA6, PLEKHA7, PLEKHB1, PLEKHD1, PLEKHG4, PLEKHG5, PLEKHS1, PLET1, PLK2, PLOD2, PLPP4, PLPPR3, PLPPR4, PLS3, PLTP, PLXNA2, PLXNA4, PLXNC1, PMCH, PMEL, PMEPA1, PMP22, PNKD, PNMA2, POC1B, PODN, PODXL, PODXL2, POGLUT2, POLQ, POR, POSTN, POU2F2, POU2F3, POU3F1, PPARA, PPBP, PPFIA4, PPFIBP1, PPFIBP2, PPIC, PPL, PPP1R13L, PPP1R14A, PPP1R3B, PPP1R3C, PPP1R3F, PPP1R9A, PPP2R3A, PRAG1, PRDM1, PRDM16, PRDX1, PRELP, PREX1, PRG4, PRICKLE2, PRKAA2, PRKAB2, PRKAG2, PRKAG3, PRKCA, PRNP, PROKR2, PRR16, PRR5L, PRRG4, PRRT2, PRSS12, PRSS35, PRUNE2, PRX, PRXL2B, PSAT1, PSRC1, PSTPIP2, PTAFR, PTCH2, PTCHD1, PTGDR, PTGDS, PTGER4, PTGES, PTGFRN, PTGIR, PTGIS, PTGR1, PTGR3, PTGS2, PTH1R, PTHLH, PTN, PTPRE, PTPRF, PTPRU, PTX3, PUDP, PVALB, PXDC1, PYCR1, QSOX1, RAB13, RAB20, RAB26, RAB27B, RAB39A, RAB39B, RAB3A, RAB5A, RAC3, RALGPS2, RAP1GAP, RAP1GAP2, RAP2A, RAPGEF4, RAPGEF5, RASA3, RASGEF1A, RASGEF1B, RASGRF2, RASIP1, RASL10A, RASL11A, RASL11B, RASL12, RASSF10, RASSF2, RASSF4, RBM20, RBM47, RCAN2, RCAN3, RDH10, RDX, RELB, RELN, REM1, REM2, RENBP, REPS2, RESF1, RFLNB, RFX2, RFX3, RGL3, RGMA, RGS10, RGS11, RGS16, RGS22, RGS3, RGS5, RGS9BP, RHBDL1, RHCE, RHCG, RHOB, RHOBTB2, RHOBTB3, RHOU, RIGI, RIMKLA, RIPK4, RMI2, RNASE10, RNASEH2B, RNASEK, RND3, RNF144B, RNF150, RNF152, RNF157, RNF175, RNF208, RNFT2, ROGDI, ROR1, ROR2, RORB, RPA3, RPH3AL, RPRML, RPS6KA2, RPS6KA3, RPS6KA5, RSAD2, RSPO1, RTKN2, RTN1, RTP3, RUNDC3B, RUNX1T1, RYR3, S100A10, S100A12, S100A2, S100A8, S100A9, S1PR3, SAA1, SACS, SALL1, SALL2, SAMD11, SAMD5, SAMHD1, SAPCD2, SAT1, SAV1, SAXO1, SBK3, SBSN, SCAI, SCARA5, SCARF2, SCD, SCHIP1, SCML1, SCML2, SCN11A, SCN1B, SCN9A, SCNN1D, SCRN1, SCUBE1, SCX, SDC3, SDC4, SDR42E1, SEC16B, SEL1L3, SELE, SELENOP, SEMA3B, SEMA3F, SEMA4F, SEMA5A, SEMA6D, SEPTIN10, SEPTIN3, SEPTIN5, SERINC2, SERINC4, SERPINB5, SERPINB6, SERPINF1, SERPINF2, SETBP1, SFRP2, SFRP4, SFXN1, SFXN3, SGCD, SGCG, SGIP1, SGMS2, SGO2, SGPP2, SGSM3, SH2D3A, SH2D3C, SH2D6, SH3BGR, SH3PXD2A, SH3RF2, SH3RF3, SHANK3, SHC3, SHC4, SHF, SHISA8, SHROOM3, SHTN1, SIGIRR, SIGLEC1, SIX1, SIX4, SLC10A4, SLC11A1, SLC11A2, SLC15A3, SLC16A13, SLC16A2, SLC16A3, SLC16A6, SLC16A7, SLC16A8, SLC18B1, SLC1A2, SLC1A4, SLC1A5, SLC20A2, SLC22A23, SLC22A4, SLC23A2, SLC24A4, SLC25A15, SLC25A53, SLC26A1, SLC26A3, SLC27A6, SLC28A1, SLC29A1, SLC29A4, SLC2A4RG, SLC2A6, SLC30A1, SLC31A1, SLC31A2, SLC35B4, SLC35F6, SLC35G1, SLC38A1, SLC38A5, SLC39A8, SLC40A1, SLC43A1, SLC43A3, SLC44A4, SLC45A1, SLC45A3, SLC46A3, SLC4A3, SLC51B, SLC68A1, SLC6A12, SLC6A2, SLC6A9, SLC7A1, SLC7A11, SLC7A2, SLC7A3, SLC7A8, SLC8A1, SLC8A2, SLC9A7, SLCO4A1, SLCO5A1, SMAGP, SMC4, SMOC2, SMPDL3A, SMTN, SMTNL2, SMURF1, SMYD2, SNAP25, SNAP91, SNED1, SNTA1, SNX24, SNX31, SOCS1, SOCS2, SOD2, SORBS1, SORBS2, SORCS1, SORCS2, SORT1, SOX15, SOX30, SOX5, SOX6, SOX8, SOX9, SP6, SPAG6, SPATA13, SPATA20, SPATS2L, SPC24, SPEG, SPINK8, SPINK9, SPINT2, SPMAP2, SPOCK1, SPON2, SPRY3, SPSB4, SPTB, SPTBN4, SQSTM1, SRGN, SRPK3, SRPX, SRR, SSC4D, SSC5D, SSX2IP, ST8SIA4, ST8SIA5, STAP2, STAT4, STC2, STEAP1, STEAP2, STING1, STK38L, STMN1, STOM, STPG1, STRIP2, STS, STX11, STX1B, STXBP6, SULT4A1, SUN1, SUSD5, SVEP1, SYCP2, SYNC, SYNE2, SYNGR3, SYNM, SYNPO, SYNPO2, SYT1, SYT17, SYT7, SYTL1, SYTL2, TACSTD2, TAF9B, TAFA5, TAGLN, TAGLN3, TAMALIN, TAT, TBC1D13, TBC1D21, TBC1D22B, TBC1D32, TBC1D9, TBX3, TBX4, TCEA3, TCF23, TCF7, TCF7L1, TCIM, TCP11L1, TDRD5, TEAD4, TECTB, TEKT3, TENM4, TESMIN, TESPA1, TET1, TF, TFAP2A, TFEB, TFRC, TGFA, TGFB1, TGFBI, TGM1, TGM7, THAP10, THBD, THBS1, THBS2, THBS3, THBS4, THSD1, THY1, TICAM1, TIFA, TIMP4, TINAGL1, TIPE1, TIPE3, TJP2, TK1, TLL1, TLN2, TLNRD1, TM4SF1, TM6SF2, TM7SF2, TMC4, TMED5, TMEM106C, TMEM108, TMEM140, TMEM14A, TMEM150B, TMEM150C, TMEM179, TMEM190, TMEM236, TMEM256, TMEM268, TMEM37, TMEM52, TMEM91, TMOD1, TMOD2, TMTC1, TNC, TNFAIP3, TNFAIP6, TNFRSF11A, TNFRSF13C, TNFRSF19, TNFRSF21, TNFRSF25, TNFRSF6B, TNFRSF8, TNFSF4, TNFSF8, TNFSF9, TNIK, TNIP1, TNN, TNNC1, TNNI1, TNR, TNS1, TNS3, TOM1L1, TOMM7, TOP2A, TOX, TP53I11, TP53I3, TPD52L1, TPRG1, TRABD2A, TRABD2B, TRAF3IP2, TRAF5, TRAF7, TRIL, TRIM16, TRIM29, TRIM35, TRIM59, TRIM67, TRIM9, TRPA1, TRPM2, TRPM8, TSC22D1, TSC22D3, TSHZ1, TSHZ3, TSPAN11, TSPAN12, TSPAN13, TSPAN18, TSPAN32, TSPAN33, TSPAN7, TSPAN8, TSPAN9, TTC39C, TTC7A, TTK, TUB, TUBB1, TUBB2A, TUBB3, TUBB6, TVP23A, TXN, TXNIP, TXNRD1, TYMP, TYRO3, UACA, UBASH3B, UBE2D1, UBE2K, UBE2L6, UBE2QL1, UBE2S, UBXN11, UCP2, UMAD1, UMODL1, UNC13A, UNC5A, UNC5B, UNC5D, UPB1, UPK1B, VASH2, VAT1L, VAV3, VCAM1, VCAN, VEGFD, VGLL3, VILL, VIM, VLDLR, VNN2, VOPP1, VSIG1, VSTM2B, VSTM5, VWA1, VWA3B, VWA5B1, WDR17, WDR31, WDR86, WFDC1, WHAMM, WIPI1, WLS, WNT10B, WNT11, WNT2, WNT4, WNT6, WNT9A, WSCD2, WWC1, XIRP1, XKR8, YBX3, YIPF4, YWHAH, ZBED3, ZBED8, ZBTB16, ZBTB7C, ZC3H12A, ZCCHC18, ZCCHC24, ZDBF2, ZDHHC1, ZEB1, ZEB2, ZFAND2A, ZFHX4, ZFP36L2, ZGRF1, ZIC2, ZNF185, ZNF215, ZNF365, ZNF367, ZNF385B, ZNF385D, ZNF395, ZNF521, ZNF579, ZNF608, ZNF618, ZNF697, ZNF704, ZNF853, ZSWIM6
